Source: Rummagene, which extracts columns of genes from supplementary tables. Genes are given as human symbols even where the study used another organism, and not in the table's order.

Genes (5): SF3B1 MYD88 NOTCH1 FBXW7 XPO1
Column: 13045_2017_450_MOESM1_ESM.docx-1-Gene; 13045_2017_450_MOESM1_ESM.docx-2-Mutated_Gene

Paper: PMC5387353
